Paper: PMC8864190
Gene lists read by software from the paper's tables and supplementary files (Rummagene). Names were converted to human gene symbols, whatever the organism studied; row order is not kept.

Column: mmc8.docx-0-Gene_Symbol
Caption: Supplementary data 8
Genes (18): TET1, MDM4, PTEN, BMPR1A, CCDC6, H3-3A, ABL2, PRF1, ELK4, FAS, PBX1, DDR2, BCL9, SETDB1, FCRL4, ARNT, FCGR2B, NTRK1
